Paper: PMC12881251
Source: Rummagene, which extracts columns of genes from supplementary tables. Genes are given as human symbols even where the study used another organism, and not in the table's order.

Column: 12672_2025_4362_MOESM2_ESM.xlsx-1672_DEGs-Table_S2_DEGs_associated_with_cell_proliferation_and_cell_cycle_regulation_in_LUAD_vs_normal_lung_cells
Genes (1670): AVPR1B, PLA2G4A, TREM2, SOX4, SYCE3, SGK1, CD46, CD24, BRIP1, BMP5, TBX1, DACH1, EPCAM, ILK, REG1A, PLA2G2F, GRHL2, DBI, C14orf39, S1PR1, UNC119, MCMDC2, RAE1, NEUROD1, XPO1, WT1, NPPC, GAS6, LGALS9C, AR, NRG1, HIF1A, THRB, MS4A1, UBE2S, INPPL1, ZEB2, SOX5, CENPW, TDRD1, MAJIN, USP28, POC1A, AIF1, SMIM22, ACVR1B, CARMIL2, CLC, CENPF, ASAH2, MAD2L2, EDN2, PLCL2, PNMT, AURKB, KCNK2, FLT4, TPPP, FBXL7, MYOCD, NEK6, FGF20, PSMD11, JUN, RASSF10, BRAT1, DMRTA2, PHLDA2, NOTCH3, POLE, OSMR, FSD1, ZFP42, PPM1G, FABP4, ACER3, LIPG, TPTE2, JUP, PIWIL1, MUC2, MAPK4, NCKAP1L, CHMP4C, NEK2, USP2, E2F5, ATF5, PYGO2, DUSP3, CLSPN, USP51, BORA, MEGF10, CDC25C, STEAP3, SYNE1, TFRC, ZBED6, CCNB1, TTLL12, MITF, KLF10, ARAP1, NIBAN2, P3H1, ASPH, PTK2B, WBP2NL, PSMB4, TBXT, RIDA, MPL, MST1R, BUB3, PIK3R1, TUBB6, CNTFR, FANCA, RFC5, CRTAM, ESRP1, AURKA, FKBP1B, P3H2, P2RY6, FAM107A, GPR132, TEX15, TACC1, LGALS7B, SCRIB, LIFR, KIF1A, FOXE3, LIPA, ATP8A2, ADAMTS1, MEN1, HILPDA, SLC38A9, PDCD6, RIPPLY3, TRIB1, ACE2, SULF1, SOX18, TOM1L2, RFC2, LST1, TWIST2, DMC1, THPO, MEIS1, MYCN, HPSE2, KIF15, HMGA2, RBL1, TMPRSS11A, GNG2, MAD2L1, CDCA3, PTGIR, TJP1, KIF18A, SDR16C5, OSGIN1, PALB2, RRM2, CCL11, LAMTOR2, LBH, NOLC1, TICRR, KIF4A, EREG, AGT, DDR1, TIMP1, DDX11, CCNF, LRP1, EPHB1, CCL14, FABP7, IL12RB2, PTGFR, BMP2, C5AR1, CASR, HPN, CTH, HPGDS, FANCM, HLA-E, IL1B, NR2E1, FGR, CAMK2B, ETS1, UHMK1, HORMAD1, AQP1, BYSL, SOX8, F2RL1, TBX5, ESR1, SACK1D, FGFBP1, ARRB1, ETV5, BCAT1, HAP1, RSPH1, PTAFR, CGREF1, FA2H, CYP27B1, SERPINE1, MCM3, PRKCB, GFI1B, DLL1, TPD52, SDCBP, CCND3, LHX9, DNAJA3, CR1, GPSM2, STX2, ADRA2A, TF, RACGAP1, IL31RA, DLG3, KDR, NDST1, GJC2, NCF1, PID1, MYBL2, SERPINB3, ALOX5, EXD1, VASH2, DUSP1, EPM2A, STAG3, BRSK1, APC, ESCO2, ID2, ADAMTS8, HCK, SASS6, MST1, FANCD2, SYCP2L, SYCP2, BOLL, DIPK2A, RAPGEF2, HECW2, ALOX15B, PTPN6, PRG4, TSC22D1, STK33, ERBB3, PSMB5, CAV3, HLA-DPA1, TGFBI, EPB41L2, BOP1, EIF2AK1, KCNA5, SMARCA2, HGF, ENPEP, CD81, PTPRN, MAP3K3, NGF, FST, IMPDH2, NCAPG, NCAPH, XDH, TRAPPC14, LIF, TUBG1, PRKCQ, PRIM2, MSX2, CCN3, GINS4, HEY2, MAP3K20, RBP4, HLX, FBXO2, HMGN1, EID1, NACC2, SPINT1, TUBB2A, BRINP2, HECA, SBDS, NUPR2, NR5A2, RGS2, MEAK7, CPAP, MAEL, STYK1, EFEMP1, HELLS, TRIM71, TUBA1A, TPBG, ZBP1, RPGRIP1, GINS1, TMOD3, CDC14A, LRG1, CKLF, SLC11A1, MNDA, CXCL10, MTBP, APLN, FBXL8, CACNB4, SGPP2, SCGB1A1, HJURP, PDCD5, WDR77, B4GALT7, WNT9A, ACVRL1, AGTR2, AURKAIP1, IGFBP3, CHL1, PIM2, PROX1, APOD, AZGP1, TJP3, SGO2, TLX1, WNT7A, HOXC10, FOXO3, LGALS7, AXIN2, IL33R, NR3C2, RASGRP4, AGTR1, PDF, PRKCE, VIT, ZFYVE19, DSCC1, HOXD13, FGF18, SIDT2, NTRK2, STARD9, DONSON, PAX1, FGFRL1, ECRG4, FYN, CDH5, NFYA, ARTN, ITGAV, AKR1C2, PBLD, CYP1A1, STARD13, TESC, PBX1, CDK3, PTHLH, PTPRZ1, SIRPB2, CCL19, NAT10, HSPA1B, CDKL5, MIF, PSMA5, ZBTB32, KIFC2, CTHRC1, PLD6, H2AX, PRR11, BUB1B, ANAPC1, CDKN1C, E2F3, MSX1, CCNB3, ZEB1, MCIDAS, BMPR2, SRM, ETV4, ENG, PSMD14, GMNN, DOCK8, CD9, CDC20, POU4F1, ENTR1, ELL3, EGR4, OVOL2, CEBPA, IDH2, HMOX1, SOX11, BCL6B, TNFRSF8, RASIP1, LAPTM5, PLCD1, IL26, FOXG1, PMS2, TSHR, CDH19, RAD9A, SACK1A, ORC6, LIG1, OOEP, SFRP5, TBX20, NLGN2, PSMC4, SPIN2A, WNT1, CD274, CTF1, NPR2, RPA3, ADARB1, SRF, SCX, BRME1, KIF2C, CCL2, WRAP73, HAUS5, JCAD, TACR1, STAT1, DTL, IL20RB, CDH3, CEP131, AUNIP, CDC25A, SLC26A8, PRDM11, ADGRG1, SMAD7, ITGAM, RHOB, CEACAM6, PDE5A, ZBTB16, NUP37, IRAK1, NUSAP1, BRINP3, KANK2, ITGAL, OIP5, IL11RA, GFAP, ITGAX, RECQL4, TAFA1, INCENP, MAPRE2, PBK, EPPK1, DYSF, HORMAD2, EHF, DOT1L, TNFRSF13C, MPP2, CALCA, PKMYT1, E2F1, FANCI, PLK5, BRDT, GAS1, RP1, CKAP2, POLE2, ODAM, SERPINB7, ERBB4, PGR, OR51E2, ROMO1, TRIP13, GPC3, FUT2, ARHGEF10, TPX2, UBE2E2, MAP10, GJA1, PSMB3, PGF, EDN1, CCNE1, WNT7B, DLK1, DNMT3A, E2F7, ERCC6L, NPM1, TDRKH, ATOH8, TUBAL3, RUNX2, FGL1, DCLRE1A, EZH2, PPP2R3B, CLDN3, PLCB1, SIK1, TAF4B, ITGA1, KLK8, LATS2, CCN4, H2AC6, TWIST1, TEX11, YJEFN3, DDR2, LTF, C1orf56, RAD51, WFS1, ARID3A, PHGDH, RYBP, HSPD1, CDKN3, DNA2, CDKN2A, KDF1, ASCL1, NPY5R, CAMP, BDNF, CDK7, UCN2, TAL1, RSPO1, KLHL41, CAB39L, CDK1, ERBB2, TAF1L, WDHD1, IRF1, GNL3, CCNE2, SLC7A11, ORC1, TNFRSF13B, LOXL2, TGFBR2, TUBB2B, NUGGC, ZFP36, PRKCZ, ITPR1, CEND1, HSPA1A, GKN2, C10orf90, GRN, PIMREG, SNX9, TCF4, JUNB, CCNP, MATK, DCHS1, WNT2B, LMNB1, MET, EFEMP2, MCTS1, SIRPG, SPICE1, PIAS1, INSL4, KAT2B, CALM1, MCM8, IER3, JAK3, FGFR4, ASPM, APEX1, UCHL1, POLD2, SLF1, BRICD5, PLK4, IKZF1, WWTR1, NUP43, SPC24, TIMELESS, PIDD1, ID4, TTYH1, CDK16, ZMIZ1, SEM1, HAUS8, FOXO1, CLCF1, PMP22, YEATS4, IFNLR1, SHOX2, TLR4, PLAU, CDH1, KNSTRN, ZNF423, PLK3, ARG2, DPT, WNT3A, LFNG, TEK, JTB, PSME2, TYMS, PDX1, KIF14, SOX15, PLAGL1, CHRM1, PTTG1, AIMP2, DDX4, IL12B, CABLES2, PRC1, PDCD2L, ECM1, FEN1, SFRP2, ZC3H12D, INSL3, TEX14, SCIN, PHOX2B, DYRK3, MAGED1, ENPP3, SASH3, PIWIL2, TRPV2, DBF4, CX3CR1, TSPAN32, GATA4, RRM1, DBF4B, PKIA, CARD11, CCNL2, BRSK2, PLA2G1B, PTBP2, TRIM35, RMI1, BCL2L2, ZFPM2, SAPCD2, CNOT11, VIM, CHAF1B, LGI4, CDH2, LTA, E4F1, HEPACAM2, CTSH, CUL7, CHEK1, SPINT2, ACVR1C, RIOX2, TRIOBP, RMI2, TNS2, KIF25, GNAI2, SPINK2, PTGDR2, SHMT2, SETDB1, IL6, XIRP1, MMP9, NSUN2, TENM4, GTSE1, IGFBP5, COL18A1, SPN, NAA10, EXO1, NACC1, NDC1, TKT, CCNA1, MAP7, COMP, MCM10, SPC25, CAV2, MCM6, CDC7, CBX8, BTG2, CCNI2, ZP3, AVEN, PITX2, PPP2R3A, SUSD2, TFAP2E, RNF43, PDK1, EMX1, BTG4, SH2D2A, HDC, SSTR3, DOCK2, XRCC4, ZBED3, TFAP4, EBI3, ADRB2, MEIG1, SAC3D1, ASCC3, MYH10, CTLA4, LGR4, IFIT3, KPNB1, CAMK2A, HHLA2, PRDX4, CCDC69, S100B, SUN2, KNL1, PTCH1, ETV6, FGFR2, DMRT1, INSC, IL6R, RGCC, EDNRB, KDM1A, FOXF1, TBX18, SMAD6, LEPR, DDX39B, CIP2A, LEP, HSF4, TTK, TUBA4B, GPR37L1, CCL24, CD40LG, KIF11, BRCC3, B2M, TNC, IL2RA, CDK5R2, MASTL, DAZL, ID3, LIG3, WNT3, BST1, MELK, RAB25, ACE, STMN1, CEACAM1, NUPR1, LHX2, HYAL1, BNIP2, KNTC1, NEK10, KIF23, PPP1R15A, LRRK2, MYT1, GTPBP4, TNMD, CD27, SMC4, PAX6, TUBB, CD276, NFATC1, DIXDC1, KIAA1614, HHEX, CENPE, CDKN2C, FEZ1, FGF19, KLF11, CHRNB2, BMPER, WNT2, THBS4, CRIP3, ATAD5, NELL1, XRCC2, CDKN2B, BIRC5, RNF212, ID1, FTO, SHOC1, RGS5, NTRK3, TNFRSF21, MKI67, INTS13, PTPRM, HMGB2, BRCA2, PTPRC, DLC1, OSR1, PSMD4, CDT1, PRKAA2, C3AR1, PDGFB, JAK2, AICDA, SATB1, INTS7, SCG2, CD70, IL6ST, ANGPT1, PAK5, SIX1, FBXL3, EFNB1, RAN, RASSF2, BTLA, SLIT3, EVI2B, GREM1, ERCC2, HGS, HPRT1, TDRD12, BCHE, IFNG, FZD3, MEIS3, EHMT2, SMC1B, RARA, SLC16A1, SOX12, PLAC8, CDCA2, FOXN3, THOC1, HSF2BP, LHX1, RCC2, ASCL2, ADRA1A, VRK1, CEP85, CCAR1, PDE3A, IFNE, SPRY2, LHX5, WNK2, CCN1, CDCA5, PLPP2, ERRFI1, TUBB8B, KISS1R, CCNB2, TCF3, ADORA1, CHTF18, EMP2, PTH1R, FCRL3, SPAG5, SOX9, DSN1, KIFC1, ITGA2, CDK4, ABCB1, CKAP5, BTK, FOXC2, BRCA1, CYP7B1, VSIR, HOXA5, RCC1, NTMT1, RINT1, PPAT, KISS1, CALR, TXNRD1, LRRC32, TNFSF11, PLK1, FUT1, TOP2A, TIAM1, CEP250, CX3CL1, DISP3, BEX4, ITGB3, SMARCA1, MARVELD3, SPAG8, SDCBP2, FGF7, EIF4EBP1, CDK5RAP3, ANK3, RDX, FOXP1, GPER1, DLX6, KRT18, ALDH1A2, HAVCR2, TNFRSF9, CHAF1A, PTX3, KRAS, NES, GATA3, IFT57, PTPN14, APBB1, OGN, SIX3, BARD1, CADM4, HTR1B, SPDYC, SEPTIN4, CPEB1, BMP7, MCM2, POLA2, PSMA6, KANK1, CDK15, TRIM37, ACSL6, HLA-DPB1, FLCN, CABLES1, SKP2, FAP, VIPR1, TNFRSF11A, PAXIP1, DRC1, DMRTC2, SGK2, SLA, USH1C, CD44, CCN2, SSTR1, CD4, GATA2, SFRP4, WFDC1, INHA, PRR5, NCAPD3, LEF1, HBEGF, MSH4, CDX2, MOV10L1, ANLN, LAMC2, UBD, TNFAIP3, VTCN1, CD34, USP44, RPS6KA2, LILRB2, MSH5, MEI1, DRD4, ZNF365, DAB2IP, DDX41, KLF9, RNF212B, CDK5RAP1, PAK1, CLDN1, PRNP, RBM38, LAMB2, WDR76, CEP152, ADRA1D, APELA, TTC28, HMGA1, DHRS2, ATXN1L, FOXM1, NKX2-3, TACC3, POLDIP2, EML1, SSTR5, TOGARAM2, PTPRO, MSH2, PPME1, MISP, MDK, NDRG2, CLDN7, ZWINT, MRPL27, FGF10, E2F2, TUBB3, SOX7, EEF1E1, NKX6-1, GATA6, SEPTIN10, IGFBP2, DMP1, SAAL1, M1AP, VAX1, CD79A, CAMK2N1, MINAR1, HHIP, BAMBI, HMMR, CDCA7, ABCB4, GRK5, NR4A3, SLIT2, SHCBP1, GATA1, KLF13, CDC34, SEPTIN12, KRT4, TOP6BL, FER, CXCR2, ENPP2, TRNP1, ALK, CKS1B, L3MBTL1, TFAP2B, HSP90AB1, DMD, RAPGEF1, SLC7A1, IHH, CDK5R1, SKA1, RHEB, PSRC1, POLR3G, HDAC1, FAT4, CNMD, SLC6A4, PSMG1, STRA8, FEZF1, GNRHR, SPTBN1, TNFSF13, SNX30, RETN, CDK5, PTN, BUB1, PRRX2, EGFL7, FGF13, CEP295, VIP, RGS14, FUT3, NPR3, IL7R, NPR1, ASZ1, MYO16, IL33, LIMS2, TUBB1, NDRG4, MMP14, CDH13, NOS1, PDIK1L, C1QL4, CDC45, MAP2K6, RFWD3, TEX19, TBX2, PARD6B, SDC4, NR2E3, NOTCH1, NOX4, RARRES1, TSLP, PCNA, OVOL1, UHRF1, PLXNB3, NOL3, TERT, CHRNA10, MAPK12, TUBA4A, CHORDC1, GPBAR1, VEGFD, SRMS, SERPINE2, NME2, GADD45G, MSN, PROK2, ART1, HNF4A, SUV39H1, MND1, GBX2, CIT, SALL1, HEY1, NASP, MMP16, EPHB6, NDE1, PTGDS, TGM1, FIGNL1, LMX1B, NOS2, DCUN1D3, PTK6, CDKL1, MCM4, ATR, SMO, NOP2, COL4A3, MKRN3, PSMC3IP, PNPT1, ADAM33, NDN, TRAF5, NRK, STAT5B, TAF2, OSR2, KIF18B, CREBL2, FBLN1, RXRA, ADA, MSH6, RIPOR2, PPARG, SFTPD, SLFN11, STIL, AGER, RERG, PPP1R16B, PIWIL3, VASH1, TNS3, CAV1, FBXO5, WNT16, EDNRA, GRB14, PRMT5, NFKBIA, TET1, RETNLB, TGFB1I1, CUZD1, CXCL12, CYP26B1, AKT3, P3H3, CAPN3, SPDYA, TNFSF4, CTDSPL, SMC2, GLP2R, REC114, PRLR, SYNJ2BP, FOXP3, MAGI2, H2AC13, CD19, IL34, GAPT, TFF2, CBX3, KLF4, CNN1, TUBB8, CTPS1, CFB, STAT5A, PF4, SSX2IP, RAC3, IGFBP7, NLE1, HLA-DRB1, SKI, MIS18A, PAK1IP1, PRIM1, CXCR5, CBFA2T3, TCF19, DMBT1, RTKN, EPGN, KDM5B, CCDC8, SRPX, FBXO43, PARD3B, TSLIG3A, IL11, CXCL11, KIF20B, SH2B3, HEXIM2, FUBP1, MAST1, PRKCH, RAD54L, ISL1, FBXL6, JAML, CRLF1, FOXO4, FASTKD4, IGF2BP1, CDK2AP2, SYCE2, DLEC1, PCP2, TIMP2, TGM2, MTA3, KAT2A, NEDD9, CCN5, FBLN5, RHBDF1, CDC6, TLE6, TCL1A, EGLN3, TGFBR3, TNFRSF1B, CR2, BLK, TOPBP1, PTGES, ERN2, UBE2C, CLDN5, FADD, ITGB2, KIF20A, DBN1, MAP4, CLGN, CHEK2, CD2AP, MAL, EGR3, HOXA13, JUND, PRKD1, LDOC1, NME1, HACD1, FERMT2, CEP76, TYROBP, CENPV, MCC, ARC, RNF112, PRKG1, APOA1, IL1A, PDGFA, EPHA1, PSMD3, TFAP2D, NUF2, P2RX7, KCNH5, CDON, EFNB2, PRKDC, PRDM5, EPS8, RAD54B, ZNF703, XRCC3, POLD1, CCND2, TOM1L1, TXNIP, ELN, PAX7, SERTAD1, SERPINB5, CXCL9, NHERF1, CENPS, SKA3, SLC39A10, SPDL1, WNT11, CDKN1A, FZD5, GDNF, TBX6, RASGRF1, NCCRP1, APLNR, LMNTD1, CSPG4, ZWILCH, FRK, ALDH3A1, DAB2, GJB6, CCNO, CKS2, SFN, APOBEC1, CD74, CEP72, CCNJL, IL27, MCM7, MSTO1, SEPTIN3, FGF8, RFC3, PRRX1, SIX4, ADGRB1, HAS2, CDK14, IKZF3, CALCRL, CEP126, FERMT1, CENPK, TARBP2, DHCR24, IL18RAP, TFF1, FAM9B, TGFB2, SACK1B, TUBA1C, TTBK1, SGO1, WDR12, GAL, PLA2G2D, SINHCAF, CENPA, SUV39H2, TBX3, NOX1, TFAP2C, MAP3K8, RORA, CD86, FOXA1, SALL4, MZB1, PTGER4, MME, AQP11, E2F8, ECT2, ARG1, KRT6A, ANAPC11, TUBB4A, SYCE1L, HLA-DMB, NCAPD2, CITED2, H2AC11, AKR1C3, AGTPBP1, IRS1, FZD9, MEI4, TENM1, SOX17, HASPIN, PDPN, P3H4, SOX21, RTEL1, SLX4, UTS2R, BAK1, CENPX, VDR, EME1, DLL4, FHL1, SLC39A5, CGA, LMO1, SIRT7, HMGCR, ST18, FLT1, SIX2, ASNS, CORT, THBS1, MMP12, AVPR2, MEIOC, GNAQ, IL5RA, KLB, MCM5, HRG, HMCN1, NEK7, POU3F2, NR4A1, MEIS2, GAB2, CNP, ADORA2B, RTKN2, ORC5, TUBA3D, DLGAP5, DPP4, IL23A, DDIT3, CD33, RXFP2, RECQL5, RFC4, ESRP2, PMAIP1, CCR3, IFITM1, UTP20, IL13, TGFA, CHRD, MEIOB, DKC1, RRS1, RANBP1, NCAPG2, ARX, PDCD1LG2, GADD45B, UTS2, SHC1, VSIG4, EME2, IQGAP3, SEMA5A, EDN3, HTR2B, CD22, CCL23, EGR1, PCLAF, SERPINF1, IL12RB1, SSTR2, DLX5, NEURL1, CSF3, CCN6, CCL26, FGF2, CEP55, OBSL1, CDCA8, TAC1, INSM1, DHFR, TAFA3, CD244, ATF3, EED, AK1, CASP3, ESPL1, CD37, CPB2, MYLK2, ITGB3BP, TNFSF12, DNMT1, SOX2, MARCKSL1, WDR62, DLG5, TM4SF5, ODC1, MX2, BLM, CBLB, SPIRE2, LILRB1, LIN9, H2AC8, MYO19, F2, TP63, CCKBR, PRAME, GEN1, REN, DUSP13B, STK10, MITD1, LGALS9B, COL9A1, RGN, KIF22, SST, BRINP1, PPARGC1A, CFLAR, GUCY2C, MYBL1, FOXA3, CXCL1, SCN5A, CCNA2, TUBA8, TFAP2A, PKHD1, RAD51AP1, EGF, APBB2, SLC4A1, PRPF19, RHNO1, NABP2, NDC80, INTS1, KCNH1, RUVBL1, CENPH, KIF2A, PPM1D, DCDC1, CRLF2, WNT10B, MMP7, FGF5, SYDE1, RASSF5

Column: 12672_2025_4362_MOESM2_ESM.xlsx-1672_DEGs-Unnamed_1
Genes (1670): GAS6, TRIP13, HECA, IDH2, CUZD1, SOX17, PRAME, PDE3A, AVEN, HMGN1, TBX3, TDRKH, TAC1, FBXL6, CCNE2, ETV5, TKT, RERG, GKN2, SYCE2, CNOT11, CYP26B1, FBXL3, KIF2C, LMX1B, KISS1, RUNX2, ZNF365, TUBG1, SIX4, EPB41L2, HSF4, CCL14, TUBAL3, TBXT, RGS5, FGFR2, NR2E1, ESCO2, SOX5, TOP2A, HPN, CLCF1, JAK2, HIF1A, FGF2, NTMT1, RAC3, CPEB1, FERMT2, HBEGF, THPO, RAD54B, ERN2, ENG, CCNL2, SCG2, ALOX15B, PSMB3, SCRIB, WNT2B, ACER3, ERBB3, JUND, TACR1, MEIS3, ZFPM2, SYCE1L, PRG4, USP2, PIK3R1, SPDL1, B4GALT7, YJEFN3, TFAP2D, WNT2, DNMT3A, SSTR2, PHLDA2, MAJIN, MUC2, FSD1, NR3C2, AGTR2, BRDT, BRCC3, FGF8, SIX2, PTGER4, GPR37L1, ELL3, PTPN14, FYN, WDR76, KRT4, ANK3, EMX1, FGF5, RIPPLY3, RIDA, CAPN3, CCN2, ADGRB1, LHX2, CDX2, SRPX, DACH1, CD22, CDH13, PKHD1, MCM4, OBSL1, HLA-DPA1, CD34, MAD2L1, PSMC3IP, ALOX5, ETV4, MAP7, HHEX, MPP2, HMGA2, SOX4, PMP22, PROX1, GATA1, BTLA, ITGAV, PLK3, WNT11, CABLES1, CITED2, CRIP3, CCDC69, BUB1, PLPP2, TFF1, PCLAF, ADGRG1, DLEC1, ERCC2, TWIST1, LEPR, PMS2, ARG2, CKAP5, CDT1, P2RY6, DKC1, KANK2, CAB39L, P3H2, RNF212B, PSME2, NACC2, ARID3A, PAK1, PDPN, ELN, PGF, NUGGC, NDN, RPA3, RAB25, MSH5, CDCA2, STAT1, UBE2C, HAUS8, SOX2, S100B, TF, NCAPH, ADAM33, JAK3, HSF2BP, PPM1G, PLK5, SYCP2, FGF18, TGM2, GPBAR1, F2RL1, TNFRSF8, TP63, GPC3, MAL, GNL3, ESPL1, PTGIR, WNK2, HOXD13, IL1A, TNFSF11, CDCA7, TUBA8, CD74, ARX, JUNB, NKX6-1, CALM1, KNTC1, CKAP2, MINAR1, BAMBI, SH2B3, IL33, PSMC4, EHMT2, SOX9, DAB2, H2AC8, IL26, NOX1, IL11RA, TOM1L1, CDC25C, ROMO1, FOXP3, AK1, E2F2, CENPK, CCNO, EXD1, FUT2, LATS2, MS4A1, SPAG8, XRCC4, STK10, EGR1, HNF4A, AGTPBP1, TDRD12, E2F5, NFATC1, XRCC3, CDKN3, SSTR5, COL4A3, RGN, PSMD11, FLCN, RINT1, CRTAM, CDC14A, CCNI2, ZFP42, SPC24, CXCR5, UBE2E2, GPR132, TTLL12, AURKAIP1, KDR, PRDM11, IKZF1, APC, LGR4, TNFRSF21, CENPF, ORC1, ACE2, MCIDAS, APLN, CD2AP, KDM1A, ZC3H12D, KNSTRN, SASH3, ARG1, KIF14, CDC20, NCAPD3, CADM4, STRA8, CD19, SMC2, WRAP73, CCN3, CAMK2N1, APBB2, MEN1, BLK, KDM5B, FA2H, XDH, ASPH, KDF1, NELL1, SERPINF1, MCMDC2, NPR3, CDK5R1, BMP2, TBX2, EDNRB, CAMK2A, SACK1A, HEY2, ERBB2, PHOX2B, WNT1, CD274, CAV2, CSPG4, ZMIZ1, CEACAM1, VSIG4, GNG2, KISS1R, TXNRD1, SHOC1, NOX5, ID4, DBI, SPINT1, BUB1B, CEP55, E2F7, MSH4, FER, CD40LG, FGFBP1, CHEK1, MRPL27, SCN5A, STAG3, NOP2, MCM2, IL34, RECQL4, LGALS7, KAT2A, MEIS2, SDC4, WNT3A, CASP3, LILRB1, BAK1, KIF20A, HPRT1, RAD9A, FEN1, CDKN2A, CD37, MYBL1, POLDIP2, WT1, TGFBR2, IKZF3, PRKCE, PSMA5, NEUROD1, TAF1L, ODAM, RYBP, CCL26, SOX12, RRM1, TEX14, STEAP3, TGFBR3, NASP, FOXM1, GAB2, SMAD7, SLC6A4, DMD, CENPH, INSM1, FBXO5, LIN9, OGN, DNMT1, KLHL41, FABP4, FCRL3, SUV39H1, PTHLH, TTYH1, PSMD4, PCNA, SEMA5A, TYMS, MELK, CFLAR, SIRT7, MX2, SLC7A1, RAE1, HOXC10, CDK1, KPNB1, CALCRL, PROK2, IL11, DOCK8, BYSL, OVOL1, NEK6, TUBA1A, IGFBP7, RCC2, IRF1, ETV6, EGR3, SERPINB5, E4F1, OSR2, S1PR1, FANCI, CENPE, FGF7, GATA6, SIX1, UNC119, EDN3, BRIP1, APOA1, CKS2, DDX39B, TPD52, PRKCH, DUSP3, EPGN, GEN1, DUSP1, IER3, ANGPT1, NDST1, BRICD5, CCNB1, SST, CKLF, SKA3, ADORA1, EPPK1, SYNE1, RAPGEF2, HLA-E, BUB3, ITGA1, ENPP3, TPTE2, CEP250, CTSH, LRRK2, PLA2G4A, ILK, CAMK2B, IGFBP2, PTX3, SDR16C5, LTF, SACK1D, AURKA, CTPS1, INTS1, TCF3, PLCD1, BCL2L2, PNPT1, BMPER, MTBP, IL7R, MEI4, MAPK12, WDHD1, ESRP2, ZP3, TSHR, SEPTIN3, UBD, TRPV2, KLF4, MAEL, CENPV, TRIM35, KLF9, CDH2, CCL2, DISP3, CHAF1B, FZD3, IRAK1, DIPK2A, WFS1, DDIT3, IGFBP5, TBX18, CD44, CYP1A1, TAFA3, ATR, MEIS1, CREBL2, SFTPD, NUP37, PITX2, ERBB4, PPARGC1A, ZEB1, NCKAP1L, ESR1, PSMB4, STARD9, ZEB2, PTBP2, HJURP, TSLP, PRNP, WDR62, FBXO2, GNRHR, PRKAA2, HSPA1A, DLX5, VAX1, BEX4, CARD11, KCNA5, HSPD1, HGS, VTCN1, MITD1, CHRNA10, UBE2S, LRRC32, TRIM71, PLD6, CEND1, ANLN, CCDC8, PAK1IP1, SMC4, FOXE3, AQP11, SDCBP2, RFWD3, SKI, PALB2, CDK4, JUN, EME2, TNFRSF13C, TIMP1, TAFA1, IL12RB2, MYO19, PTPN6, PYGO2, EDNRA, RHBDF1, CDC34, BMP5, DHRS2, NPR1, PDCD5, PLAU, DIXDC1, TARBP2, NHERF1, PSMA6, GPSM2, ACE, PARD3B, NOTCH3, USH1C, SHOX2, STMN1, KAT2B, C5AR1, ZNF423, GJB6, CDKN1A, ODC1, TLR4, CDCA5, HLA-DRB1, MYLK2, EFEMP1, DSCC1, GDNF, SYDE1, TNFRSF13B, TNS2, PRKDC, VSIR, AR, ATXN1L, ATP8A2, KIF22, ENPP2, THOC1, IFITM1, LRG1, PRDX4, TOP6BL, MST1, ORC5, CTLA4, IFNLR1, NAT10, HPSE2, NR4A3, CCKBR, MARVELD3, SSX2IP, SUN2, FUT3, EFEMP2, HDC, MCTS1, ASPM, CHL1, BCHE, SOX7, IL23A, RCC1, TOM1L2, TUBB6, HEPACAM2, IL27, GINS1, CXCL11, TNFRSF1B, CTH, ADRB2, MCM6, MTA3, POLE, PDGFA, TBX6, SIX3, HGF, FOXO3, FUBP1, ZBED6, LHX1, CDK14, SPC25, CCND2, CDON, GNAI2, TLX1, KIF23, ATF3, SPTBN1, XIRP1, PRMT5, CHORDC1, ASZ1, EZH2, DDX11, HPGDS, DPT, DLG3, INHA, NLE1, AURKB, EED, CYP7B1, NUPR2, LMNB1, HLA-DMB, DDX4, MYH10, HAP1, P3H3, TRAPPC14, FASTKD4, SATB1, SCGB1A1, TUBB2B, TOGARAM2, CR2, SOX21, CCNA2, STX2, FEZ1, KLK8, CTHRC1, TENM4, APLNR, VRK1, KRT18, LTA, SLC11A1, LMNTD1, TNFAIP3, SASS6, LMO1, SIRPG, HMCN1, VASH1, TEK, VEGFD, TM4SF5, LIPG, C1QL4, LAMC2, SPINT2, NACC1, NCAPD2, CKS1B, PRKG1, EDN1, MYOCD, LEP, SRMS, POLD2, ID3, MMP9, AGT, WNT7A, CIP2A, TICRR, CXCL1, DAZL, RSPH1, TPPP, CNP, ASCL2, TGM1, CHRNB2, RTKN, SSTR1, CX3CR1, PDCD2L, FLT1, KRAS, ERRFI1, HAS2, RASGRF1, FAP, SMARCA2, PRR11, EPHA1, NLGN2, ALDH1A2, SYNJ2BP, SGPP2, EID1, CEBPA, TFAP2B, TYROBP, PLAC8, HLA-DPB1, HHLA2, SOX18, DOT1L, HOXA5, RBP4, HORMAD1, RNF112, SULF1, TNFSF13, CAMP, SOX15, HHIP, NDC1, EPHB6, ADORA2B, TFAP2C, HOXA13, NRK, CBX3, FGF20, PPME1, USP51, ZBTB32, CDH19, OVOL2, TRIOBP, MEAK7, SGO2, ITGB3BP, TMPRSS11A, TRAF5, PTGDR2, P2RX7, LIG3, PAX6, RNF212, C1orf56, E2F8, FGFR4, CLDN1, PPP2R3B, CDK5RAP1, CCNE1, DOCK2, CUL7, SGO1, IFT57, TCL1A, BORA, TSLIG3A, ZBTB16, GREM1, ADRA1A, CDK2AP2, CLDN5, IL13, THRB, RP1, SERPINB3, FKBP1B, FIGNL1, RNF43, SEPTIN4, KIFC1, CENPW, FANCM, RAD54L, SLF1, PDX1, AGER, CDK5R2, TFF2, MMP7, RASSF5, PPP2R3A, CSF3, GRK5, KIF11, CDH1, LAPTM5, ENTR1, SACK1B, H2AX, TFAP4, UTS2R, SPIRE2, NEK2, PCP2, FGFRL1, EGFL7, MYO16, CCN1, PRRX2, CD33, ISL1, PRIM1, DBN1, CEACAM6, CD79A, THBS1, RFC4, SBDS, ARAP1, SUSD2, DPP4, MEGF10, CDC7, INSL3, CASR, CCL19, PLCL2, BTG2, VIT, TGFA, CCN5, HMGA1, NDRG4, CBLB, SNX9, DBF4B, PRKCZ, FZD5, FOXO1, TGFB2, POU3F2, MAP10, ADAMTS8, SPICE1, TBX1, LHX5, ETS1, CD81, KCNK2, PTK2B, MSX1, EHF, DMC1, LAMTOR2, DSN1, MAP3K20, RUVBL1, NPPC, PPP1R16B, NEDD9, ABCB4, MAST1, TWIST2, MYT1, PDCD6, GMNN, SINHCAF, IGF2BP1, E2F1, CCN6, UCN2, CDK5RAP3, DRD4, DLG5, RETN, IL5RA, CHMP4C, PSMD3, TUBA3D, SHC1, RARRES1, BRCA2, RHNO1, WNT3, CLDN3, SAC3D1, M1AP, DHFR, RSPO1, IL31RA, NUPR1, GFI1B, GATA4, ST18, NOLC1, OOEP, PKMYT1, FOXO4, PRR5, PKIA, RGS2, PPM1D, NCF1, AVPR1B, PRPF19, DMP1, EGLN3, KLB, KIF25, GFAP, MIS18A, NKX2-3, FOXP1, ZWILCH, ADRA1D, CEP126, CR1, NDRG2, SFRP2, VIP, FGF13, GNAQ, RMI1, EREG, SLC4A1, C14orf39, OR51E2, DDR1, MKRN3, SALL4, PDGFB, SAAL1, RIOX2, TMOD3, CDKL5, BRAT1, PSMD14, RASGRP4, NSUN2, CARMIL2, SKA1, INSL4, NEK10, REN, PTAFR, SAPCD2, TLE6, EMP2, MMP16, BNIP2, JAML, BMPR2, UHRF1, TUBB3, CCAR1, SERPINE2, FOXA3, GAS1, HASPIN, CDKN2B, FRK, PAK5, RFC5, PIWIL2, H2AC11, SPINK2, MSTO1, EPS8, HYAL1, EPHB1, CLECL1, CENPA, AVPR2, SOX8, LST1, COL9A1, PSMB5, TNFRSF11A, PLA2G2D, MAD2L2, LIF, THBS4, LGI4, CALCA, CD46, FST, MEIOC, STAT5A, SMARCA1, ATAD5, CD27, CNMD, AQP1, DCUN1D3, FOXF1, POLE2, RHOB, AKR1C2, NUSAP1, SLIT2, PLA2G2F, HEXIM2, UTP20, CDCA3, TCF4, DMRTA2, TAF2, NEK7, FAM107A, B2M, RFC3, SALL1, MATK, CGA, C3AR1, POLA2, CD9, TNS3, UTS2, PF4, MAP3K3, SPN, BIRC5, ECT2, BRSK1, ATOH8, UCHL1, DAB2IP, EGR4, PTGFR, MASTL, BCAT1, GATA2, IL2RA, MAP2K6, SIRPB2, CEP152, MCM3, HDAC1, TAL1, TFRC, NRG1, PRKCB, NR5A2, CDC6, CPAP, INCENP, PTN, CLDN7, RBL1, CYP27B1, AXIN2, BOLL, PIAS1, MND1, EBI3, CRLF1, IRS1, ATF5, INTS13, MCM7, ACVRL1, RANBP1, HMOX1, EIF2AK1, TBX5, DYRK3, MEI1, IL20RB, HTR1B, RHEB, PGR, NME2, GADD45B, KIAA1614, GBX2, CBFA2T3, PDIK1L, IL6, CCR3, FLT4, RARA, TACC3, PTGDS, SERTAD1, NTRK3, PLA2G1B, RETNLB, WNT10B, SRF, RTKN2, GTSE1, SMC1B, TEX11, EVI2B, PIWIL3, GINS4, ITPR1, HCK, HSP90AB1, BLM, ERCC6L, RBM38, GPER1, PTPRM, PRC1, MDK, IL33R, NR4A1, CDKN2C, FADD, NPR2, ASCC3, COMP, ITGB2, MAP3K8, CCNF, BRINP3, AZGP1, LIFR, PDE5A, IL6R, PIMREG, CCNJL, ABCB1, SEPTIN10, OSMR, TSC22D1, INTS7, PIWIL1, CDK16, DHCR24, RIPOR2, PTPRO, USP28, SERPINE1, TNFSF4, CBX8, BRCA1, SSTR3, FGR, SLC39A10, EDN2, EGF, MCM5, RGCC, CACNB4, LGALS9C, WNT7B, LGALS9B, CRLF2, WDR12, HORMAD2, RFC2, ID2, CHEK2, CLSPN, CD276, ID1, ZBP1, GAPT, ITGAX, CD244, LRP1, NES, SLC16A1, CCNB3, SETDB1, ZFYVE19, KIF18A, CLC, PBK, RTEL1, TNMD, P3H1, TRNP1, DTL, MISP, ARHGEF10, CCL24, BTK, APELA, CEP85, CCNB2, LIMS2, POC1A, CDKN1C, BDNF, EME1, LHX9, CTDSPL, CDH3, CENPX, SOX11, PIDD1, KIFC2, TFAP2E, CPB2, TIAM1, FOXA1, STIL, RAD51, TOPBP1, PDCD1LG2, NPY5R, CCL11, POLR3G, MAGED1, TUBB8B, CEP76, HRG, NCCRP1, VDR, CDCA8, CHTF18, DNAJA3, SCX, PAX7, NABP2, FGL1, CCL23, CD24, SLIT3, PTH1R, DLL4, CXCL9, NOL3, ADA, PNMT, ADAMTS1, GJC2, NUF2, TTBK1, ITGAM, SMO, IL12RB1, ADRA2A, IMPDH2, TACC1, PTK6, RXFP2, STAT5B, RASIP1, TUBA1C, CD70, ANAPC11, TENM1, CDK5, PID1, APOBEC1, SEM1, STK33, IL18RAP, LFNG, ACVR1C, FTO, RAD51AP1, NDE1, ARRB1, SMAD6, CDC25A, KIF1A, MAGI2, TUBB, ECM1, TNC, SNX30, MSX2, PPP1R15A, MCM10, HECW2, CAV3, LBH, HSPA1B, ASCL1, RACGAP1, TGFBI, VASH2, CNN1, GUCY2C, JUP, CHRM1, DLGAP5, ZNF703, BTG4, AIMP2, SYCP2L, FOXN3, CDC45, PDF, AUNIP, CEP72, PBX1, PLK4, MPL, TEX15, NFKBIA, IGFBP3, RPGRIP1, RGS14, SUV39H2, SLC38A9, SERPINB7, CENPS, APBB1, KRT6A, PTGES, ZWINT, PHGDH, SLC39A5, TPBG, TGFB1I1, NFYA, GLP2R, VIM, APEX1, SYCE3, TUBA4A, PDK1, POU4F1, TUBB2A, EEF1E1, NME1, KCNH1, CDKL1, ZFP36, ITGA2, DCHS1, FBLN1, STYK1, CGREF1, HACD1, SIK1, MYCN, MCM8, PARD6B, FAM9B, NDC80, CEP131, TRIB1, USP44, BST1, TTC28, SLA, RRS1, KIF4A, TERT, XRCC2, CDH5, SH2D2A, BRSK2, ASNS, BARD1, INPPL1, ECRG4, DLL1, JTB, GADD45G, SEPTIN12, CFB, TESC, MOV10L1, CXCL12, FANCD2, VIPR1, KIF15, OSGIN1, TCF19, FHL1, ITGAL, IL1B, CD4, AGTR1, L3MBTL1, PSMG1, WFDC1, SPIN2A, MEIG1, NCAPG, NOTCH1, MMP14, NAA10, MSN, SIDT2, CLGN, FOXG1, SFRP4, PRKCQ, KIF18B, SPDYC, TSPAN32, OSR1, TET1, TNFSF12, PIM2, HMMR, CD86, MIF, FGF10, EFNB1, RORA, MET, ACSL6, SKP2, RMI2, ESRP1, LAMB2, ITGB3, IFNE, WNT9A, IHH, IFNG, ALDH3A1, TIMELESS, MAP4, CEP295, RDX, ASAH2, TIMP2, MSH2, RAPGEF1, ART1, DLX6, BRME1, FBXO43, CNTFR, KIF2A, C10orf90, MME, MEIOB, FOXC2, LDOC1, PRRX1, SMIM22, CHAF1A, CX3CL1, FBLN5, CAV1, DDR2, DDX41, POLD1, F2, NOX4, CORT, AKT3, MST1R, BMP7, RRM2, SLX4, PTCH1, TEX19, H2AC13, TTK, REC114, IFIT3, TAF4B, TXNIP, MSH6, FEZF1, SHCBP1, NEURL1, ANAPC1, SGK2, HAUS5, SCIN, EIF4EBP1, HMGB2, EXO1, KNL1, E2F3, GRHL2, CCNP, KLF10, IL6ST, HILPDA, ACVR1B, JCAD, TRIM37, PLAGL1, PTPRC, IL12B, BCL6B, BRINP2, NOS1, SLFN11, PTTG1, RXRA, LOXL2, KANK1, BOP1, CDK15, NGF, EFNB2, CXCL10, CDK7, PBLD, ORC6, CALR, DBF4, TPX2, ADARB1, MNDA, EML1, WWTR1, DLC1, TREM2, TNFRSF9, FUT1, EPCAM, MCC, CXCR2, MARCKSL1, DNA2, ARC, FBXL7, NUP43, SRM, CHRD, OIP5, SDCBP, RASSF2, PRDM5, NIBAN2, STARD13, GJA1, LILRB2, MAPK4, AKR1C3, TUBB4A, PLK1, KLF11, DONSON, PAX1, CCNA1, RAN, MYBL2, DYSF, INSC, NCAPG2, SPDYA, PAXIP1, SLC7A11, KIF20B, RASSF10, FABP7, DCDC1, MITF, NPM1, GAL, WDR77, TUBA4B, TFAP2A, PLXNB3, SPRY2, DRC1, PTPRZ1, REG1A, RECQL5, PPARG, PPAT, P3H4, FZD9, TBX20, GATA3, EPM2A, GRB14, NTRK2, WBP2NL, HEY1, AIF1, CTF1, TJP3, COL18A1, DLK1, YEATS4, APOD, HELLS, TUBB8, KLF13, CCND3, ZBED3, HAVCR2, SLC26A8, XPO1, BRINP1, GRN, MAPRE2, PMAIP1, PTPRN, ARTN, SFRP5, MZB1, FGF19, CIT, NOS2, FBXL8, AICDA, CDK3, TUBB1, TDRD1, LIG1, WNT16, DCLRE1A, LIPA, LEF1, PLCB1, ENPEP, KCNH5, FAT4, H2AC6, PRKD1, IQGAP3, TJP1, RPS6KA2, PRLR, DMRTC2, DMBT1, FERMT1, CABLES2, CCN4, MKI67, UHMK1, DMRT1, FANCA, MMP12, SHMT2, SPAG5, PRIM2, HTR2B, ALK, HLX, HMGCR, GTPBP4, NR2E3, SFN, PSRC1, SGK1
